Paper: PMC521684
Source: Rummagene, which extracts columns of genes from supplementary tables. Genes are given as human symbols even where the study used another organism, and not in the table's order.

Column: 1471-2164-5-72-S3.xls-Tabelle1-GENE; 1471-2164-5-72.nxml--Gene
Caption: Out of the 20 isoforms tested experimentally (see **additional file 3**)  Additional File 3Detailed description of RT-PCR experiments This is an excel file containing the primer sequences used for RT-PCR experiments along with detailed comments on the gel pictures subsequently obtained  Click here for file
Genes (14): BCL2L14 CIDEA COPS3 CWC27 DCAF6 IRF9 KCNAB2 LMO7 MRPL42 RBPMS SCML1 SNRNP70 SYVN1 WNK1
